Paper: PMC6294687
Source: Rummagene, which extracts columns of genes from supplementary tables. Genes are given as human symbols even where the study used another organism, and not in the table's order.

Column: NIHMS997268-supplement-9.xlsx-all_groups-Unnamed_2
Genes (1223): FGF7 ACOX2 PCDHGA7 CALHM2 C1QTNF1 DKK1 CPPED1 DICER1 FRMD4B MAMLD1 MMD TRIL PCGF5 TAPBPL SLC22A3 PLS1 SLC18B1 NAALADL2 HS6ST2 ZBTB4 NDRG1 FADS3 BICC1 PSMB8 EDN1 ZNF620 PDE7B IL17RD SKP2 GAS1 IL7R SLC16A3 DUSP10 BTBD19 EGR1 SPRYD3 IGFBP4 FLT3LG ATP8A1 MDFI PDE4DIP CEP85 TCIRG1 TBC1D8B SEMA3C FAM114A1 HOXA10 COMP H4C5 PLEKHG3 SQLE RUNX1 TRIM22 UNC5C COL6A3 POLD1 SNX18 ITGAV BCHE RFC4 NGFR BMP7 PPIC CNKSR3 GNG2 PRDM8 PRICKLE1 DNMT3A TNIK FST AIF1L TGFB1 SIAE HOXA5 NEK7 CTTNBP2 EDIL3 SPOCK1 CAV2 MCM2 RRAS DTNB TMEM171 ADM LIF RBM24 NAV3 POU2F1 WASHC3 IGFBP7 SLC8A1 STK17B CCDC92 IRS1 WDHD1 USP51 CPM GLIPR1 PCDH18 IFI35 MVK ZFP36 GSN PDZRN3 COL1A2 SPSB4 PXDC1 SBK1 CCDC88C CDON RUNX2 TRIM28 TMEM97 HSPB1 APCDD1L PDE8A TRERF1 PIK3R3 INAVA CADM1 ATP8B1 ISYNA1 CBR3 MMP19 RAB23 ZBTB10 TUBD1 KLF7 TMSB15A PTK2B CTSC CSPG4 PKP2 KCNMA1 NTN4 DSP F2RL2 ASXL3 HLA-DMA QPRT MOB3B NEDD4L PLCXD1 CAMK2N1 DNMT1 TSPAN12 LIN28B STEAP1 EPB41 ANGPT1 HIC2 POLE LRP10 S100A6 SERPINB8 SH3BP4 DEPDC1B CENPH TSPAN7 DSG2 LPL TRPM4 SLC46A3 H2AC7 TCOF1 APOL6 EZH2 CAV1 ATXN1 STK26 NKAIN1 SH3BP1 ZNF714 TDP1 RIPOR2 BCL9 IGFBP6 SMARCA2 SKIL FOSL2 MYOF SLC47A1 HADH CD59 HMGCR DIPK1A PLSCR4 MSRB3 PHLDA3 CAST CTNNBIP1 LTBP3 SLF1 HSPB8 ADAM9 FDPS ALDH3B1 IGF2BP1 EYA2 PODXL2 PXK ARSA ADARB1 THBS2 GBP2 TAP1 LGALS3BP LRRTM2 PRUNE2 L1CAM RAB39A SH3BGRL2 SAMD9L CALHM5 APOL1 DCAF15 TIMP1 BDKRB2 CPXM2 ATRNL1 PSMB9 SHISA4 WDR76 ABCC3 PRSS12 SPRY1 MKX SOX5 METRNL MLLT11 FASN HLA-DRB5 CDC25A SERPINE1 TYMS FGF5 SH2D4A MMP2 PHETA2 VASH1 TCF7 TOX3 MEF2D AUNIP PCDHA4 PFAS SEPTIN3 EGFLAM HOXB3 LRRK2 SC5D DTX3L MYLK MAP3K20 CALCOCO1 CRABP1 HOXA7 BAIAP2L1 PGPEP1 KLF2 PLPP4 IL10RB TCP11L2 HLA-B H3C7 NR6A1 MGLL PTPRM VEGFA MEST NPDC1 TMEM47 PDXP IFI16 XRCC2 VEGFC HIVEP2 STOX1 ZBTB39 FBLN5 C1QTNF4 CLEC1A MEX3A IGDCC3 TMEM35B ADAM22 CEBPD UNC93B1 IFI27L2 MTMR11 SLC29A2 RMI2 RAVER2 HOXC8 ZBTB16 DRP2 HMGA2 RCOR2 KIF21B MND1 RUSC2 INHBA OPTN SFXN3 ADGRA3 ZNF521 TNFRSF19 CASP4 PRKAA2 MATN2 FURIN ACTA2 CHRNA5 FHL2 ITGBL1 CD151 SCML2 CPE NDC1 CDA SLC4A4 SHISA2 MLPH CSF1 CAVIN1 THBS1 EXT1 AHRR PTGFR MACIR SOX8 PARD6B PLA2G3 LYAR BEND6 RBP4 CD109 RNF213 CCNL2 MYLIP IL6 PRICKLE2 IDI1 PITX2 S100A11 LGALS1 NR2F1 SLC25A13 MORC4 SMURF2 PODNL1 CBX5 PDE5A SLC1A1 GREM2 DYNLT3 LMO7 FOXD1 PRTFDC1 CALCOCO2 H2AC13 RMND5A KIF5C LTBP2 MBNL2 ST6GALNAC3 MAD2L1 PEAK1 TPM1 UTP20 CTSZ FAR2 TMEM45A AIFM2 CCN6 DCN PDE3B PARP1 SKIDA1 RPIA CHI3L1 EPB41L5 CCDC80 MAP1A BCL7A NT5E LRRC4 TMEM119 STEAP2 S100A16 AGTPBP1 SLC5A6 CALD1 CCDC9B PTGER2 PRKAG2 MAP2K6 TTLL4 DAB2 CHAF1B ACBD7 CTBS POLD4 BCL3 SUV39H2 EMB FKBP14 SH3RF2 RTKN2 TMEM131L ABLIM3 CASP8 DNASE2 PHACTR3 SYNE1 PHF11 UBA7 CLIP1 DUSP4 GAS2 HEY2 LRRC17 SFMBT1 PINK1 NR2F2 CLEC11A SLC7A2 RIMS1 MAP3K5 CRACD TPM2 CYYR1 ATOSB DEPTOR ACVR1 LAMA2 ANP32A TRAK2 MAP1LC3C DSEL P2RY1 ITGA5 PENK NUP107 PLPPR2 URB2 STK17A PTBP2 FAM20C NPR1 MR1 CLCF1 PLP2 CPVL SLC2A5 TBC1D2 SLC25A15 COL5A1 GRIP1 NFIC CHD7 DLX5 C4orf46 PARP9 NR1D2 NUP160 GREM1 EMP3 ADAMTSL1 PI15 PCYT1B SERAC1 PCED1B SEMA3A COL26A1 DNAJB4 RAD54L FRZB NIBAN1 STING1 DISP1 CECR2 EFR3B RFX3 RNF207 LOXL4 SNCAIP CYB561 DTL ECM1 MT2A CDH3 TBC1D8 HOMER1 MSH6 TAC1 STRBP TNC HOXB7 S100A10 HAS1 TMEM40 TFAP2B LPAR1 BEST1 ZNFX1 SLC17A9 KBTBD11 TNFRSF12A F2R SLC27A3 LRP4 CHAF1A NPTN H2AC21 EPB41L3 TRIM58 MYO5C ZNF215 EXTL1 CMKLR2 IFITM10 HERPUD1 PTPN5 SLC26A6 DLL3 ADGRG6 MERTK ZBTB20 INHBB C12orf75 NRG1 HSBP1L1 AHNAK FXYD5 GRAMD2B HSPB7 HMOX1 SRGN USP1 PHLDA2 AVPI1 EXOSC2 ARID3B MAN1A1 FAM180A KRT18 QSOX1 REEP1 ACTG2 PIEZO1 ROR1 VGLL3 SOX9 CSRP1 CCNJ DKK3 BARD1 TDRD7 GPM6B IER3 FBXO25 HTRA1 ZNF678 KYNU NR3C1 DHTKD1 TLE1 MYH9 LPCAT2 KRT7 KCTD11 PCDHGC5 PDLIM2 CRISPLD1 CDYL2 LEF1 PLEKHH1 TMC6 STARD4 SLC35F2 DNM1 HELLS PRTG RAB3B IFITM1 PLOD2 ZNF124 NTNG1 MUC1 RAB30 PPP1R3C DCHS1 DOP1B LSM2 PIGZ FAM162B MEGF6 EYA1 RPS6KA2 SPOCD1 AMOTL2 PCDHGB3 SLCO3A1 SSRP1 MT1E BRIP1 GMNN ANOS1 DMC1 MVP ALPK1 ENC1 SERINC1 KIF15 KDELR3 TTC39B DAPK1 GCA CALML4 SDK2 BLVRB GAS6 H3C8 ANKRD37 MCM6 FAM161A PARP14 HOXC9 LOXL2 SMIM14 PATZ1 FNDC3B KANK4 MGAT3 NKAIN3 HMGCS1 MAN2B2 NFASC NETO2 PHF6 E2F5 AHR DHRS13 CDCA7 EPHB2 PDE9A MT1M SLC5A3 LGALSL CENPP TACC1 TNFRSF14 SYNC TRADD TMBIM1 COL2A1 DDR1 ZNF114 GRK5 WSB1 AURKB ACSS3 ACACA ROR2 SNTB1 PYCARD RNF11 MCM10 FYCO1 NALCN ANKRD44 CMTM7 SRSF12 PDCD1LG2 SLC41A2 CCN2 PCDHGC3 CTSB BMAL2 ESYT2 HUNK LBR NLGN3 ZBTB38 SLC14A1 CENPV JADE2 SLC39A13 CDKN2C HBP1 COX7A1 SP140L TSPO POPDC3 STXBP5 AASS AK5 CCDC190 HIC1 CDH13 BMAL1 FGF18 HOXC4 LIPG EPHA7 PKNOX2 B3GNT9 IGSF3 CREB3L1 ANXA2 FRMD6 CTF1 MEGF10 ROS1 HOXA1 PLA2G5 COL6A2 CDC7 TRANK1 TMEM263 PRKD1 FOXF2 KCNMB4 PRR16 RHBDL2 NEDD9 PLEC RHOU RIPK3 PTER SERINC5 EHD2 BCL2 COL8A1 ST6GAL2 IRF9 NRK TES AOX1 GPR176 SH3RF1 SHFL SALL4 NUP155 TMEM54 LRATD2 MACROH2A2 SLC22A4 LAYN WNK3 TM4SF1 PGAP1 CCN1 MFGE8 ALPK2 ZNF519 CDC14A ELAPOR2 KCNIP1 TCEA3 ZNF462 DCP2 PLK3 PELI1 CRIM1 SLCO4C1 SYT15 ANXA1 RND2 ARHGDIB IGF2BP3 NUCB2 MYL9 AXL CD68 AP1S3 GNPDA1 ARK2C DSC2 P2RY6 PTGER4 PTGDS HCFC2 MVD ZNF286A ANGPTL2 ST6GAL1 HMGB2 TLL1 BZW2 EPB41L4A SNX25 NEXN PROM1 MAPRE3 OSMR PCDHGA9 ARID5B BST1 CACHD1 NR4A1 ZNF732 RASL10B ZYX CD44 STK38L PLA2G7 SAMD9 CEP78 PTPRB APOBEC3G HOXC6 TFAP2A LHX8 TRIM24 PLAUR S1PR2 DNA2 UBE2L6 TMCO4 FOXF1 PKIB LPAR4 NIPAL2 DST CERCAM PCLAF ASPH GNG5 KCNK5 COPZ2 KLF9 TAF5 ZGRF1 ANKRD46 CDT1 MTCL1 GREB1 EMP1 CA14 LMNA ORC1 ZNF804A PLPP1 DCTPP1 B2M MAP3K1 OSTF1 CLEC2B KIF18A HLA-DRB1 ITGA9 FREM1 LIG1 SIPA1L1 EFEMP1 DUSP6 SMARCC1 PARVA HAUS1 NFYA PAX9 CGAS GADD45B KLF10 ARHGEF26 EPDR1 COL6A1 TAPBP ATP10A STOX2 PELI2 TK2 RAB3D LARP6 IL6ST PBX2 B4GALT6 CD9 CLIP4 GLS MXRA8 STK32B VAMP5 GABRE TGFB1I1 PCDHGA12 PLXNA3 RBPMS2 CEMIP ABCG2 AGAP6 RSRP1 PPP3CC CLIC3 REXO2 MRC2 LIG3 SHOX FAM117B DACT3 H2AC4 FOXL1 B4GALT1 CHN1 ZFP3 ABI3BP FIGN NRBP2 PAPPA TMEM170A ADAMTS6 EPHX2 ALX4 GPC3 FN1 NELL2 ETV4 PCDHGB5 CRYAB RHOD GGA2 PDGFRA VASH2 MCM3 KNOP1 PRKCQ PARP3 ABLIM1 TICRR FLVCR1 NNMT STARD13 ATL3 VRK1 EBP NCAPD2 KBTBD8 P4HTM KRTAP1-5 FZD3 PFKP CEBPB MIS18A DSC3 CD200 RHOJ NIBAN2 PEG10 HHIPL1 TRIM8 TAOK3 CSTA UGCG ITPRIPL1 MYO1C FKBP5 RHOC SFRP1 ZNF704 CYLD DIPK1B DDX60L CYP4V2 VASN SULT1C4 ARHGAP18 FLNC ACAT2 ZNF738 RAB11FIP5 CCKAR EPAS1 ACSS2 LAMA1 RRP1B PREX2 BEND3 CYBRD1 RNH1 ITGA3 TAGLN2 MSX1 PCDH19 B3GNT5 LAPTM5 ZNF138 SKAP2 FDFT1 SRPX PHKA1 PRSS23 PRKCA GINS3 SYNJ2 IRX3 PLAAT1 C1S LOXL3 SYT11 MRGPRF LIX1 SGK1 SDC4 FREM2 SLC25A33 FADS2 PALMD CDKN1A LAMB2 ARSJ SP100 MYEF2 MTF2 XYLT1 ITGB3 SEMA6A XAF1 ERBB3 NUP210 APOBEC3C GFRA1 TXNDC16 FGF2 RTKN VSIR DPYSL5 INKA1 NUP205 SEMA6B PTPRD HOXC10 SERTM1 RCC2 CCNE1 ANKRD1 HEG1 DPP7 CXCL12 ARHGEF39 PAICS TIMP2 GRIA3 NIPAL3 MSI1 SLC9A7 CD248 ZNF730 CAVIN3 ADCY9 SSH3 FBXO32 ZBTB46 COL12A1 KRTAP1-1 CATSPERT BLM SLC7A3 P4HA2 ORC6 C1R MEIS2 FAS BHLHE40 HFE PPP1R9A ADAMTS12 SCUBE1 ROBO2 HACD4 PCDHGA11 SHPK FLNB TUBB2B SAMD5 SORBS1 CDK15 TRAM2 LENG8 COL25A1 STC2 SHMT1 PPAT SGIP1 SCUBE3 LIN28A FRAS1 STAT1 OBI1 SLC38A5 CPXM1 COL1A1 SPSB1 TFAP4 EEF1A2 TOM1L2 SGMS2 PDE7A ASB13 SPARC RCN3 PRRX2 ECM2 FBN1 SSBP3 BMP1 CCDC138 NBEAL1 ATP2B4 H2AC8 CCND2 LRRC8B TMTC2 MYCN RPS6KA1 PAPSS2 NFIX GALNT5 HLA-E TNFRSF11B TRIM71 JUP MYO1E PNPLA2 APBB1IP BCL6 JUNB S1PR3 PRNP LMNB1 ANKRD29 SERPINB6 CTXN1 CADM4 CSRNP3 LACC1 SPRY4 P3H2 ABCA2 SATB2 RCAN1 H4C3 SLC66A3 SPEG SAAL1 VANGL2 FLG H2BC3 USP54 RNF157 NSMCE4A ADAM23 ZNF117 SELENOM KRT81 MARS2 LOXL1 IQGAP2 LRP1 SIX1 KCNK6 PLAGL2 FOSL1 TGIF2 STAC DLX6 FGFBP3 CPA4 RBBP4 SNN TMEM170B CEP170B ACVR2B ANXA11 EGFR PLEKHA2 SLC8A3 THSD4 EPS8L2 SQSTM1 TLR3 NUPR1 ATP10D LOX FGD4 E2F1 GOLGA8B MARK1 ZNF253 KIF21A MRPS6 IL1R1 SMPD1 TET1 CCBE1 MXRA7 ZNF483 CMIP PPIL1 PDE10A CHEK1 ALX3 LTBR ADRA1D NR1H2 EFEMP2 MICAL2 NRIP3 GBP3 VDR NCAPH ANTXR2 XKR5 CDCA7L SERPINB1 HSPB6 RBMS2 FANCD2 NASP PERP GBP1 TSPAN6

Column: NIHMS997268-supplement-9.xlsx-no_BMSC-Unnamed_2
Genes (1010): COX7A1 HTRA1 WNK3 KLF7 DSEL CPE CCN2 PLEKHA2 TSPAN12 MERTK SMARCA2 KNOP1 LMNA SRPX PHLDA2 AGTPBP1 SP140L ZYX SPSB1 ITGA5 ZNF649 NAALADL2 ACOX2 MARK1 CD200 EFEMP2 SRSF12 MATN2 SP100 EFR3B KIF5C POU2F1 KBTBD8 PRNP DCAF15 CTXN1 MAN2B2 TRIM8 SKP2 CHAF1A CCN1 IRF1 NRK INHBB PLEKHG3 MGAT3 ENC1 CAV1 LOX VRK1 CD248 UBE2L6 PCYT1B CRIM1 E2F5 MRC2 TUBB2A PLAAT1 CLEC11A LTBP3 SULT1C4 ADCY9 SPRY1 DAPK1 EDIL3 TNFRSF11B PPAT LPAR4 HBEGF STXBP5 PCDHGB5 ZNF738 P3H2 SLC4A4 DNA2 SEMA6B VAMP5 LGALS1 RFX3 RAB3C TIMP1 ADGRL1 SYNE1 MEST DDX60L TMEM45A ZNF804A CALCOCO1 TGIF2 LRRK1 BEND6 TUBD1 HS6ST2 SOX8 DYNLT3 SHFL FAM162B KLF9 PXK PTGFR ADGRG6 PCDH19 LRP10 COL6A2 LTBP2 ME1 BCL3 TAP1 ZBTB20 THSD4 PODXL2 JADE2 FGF18 GBP1 DHTKD1 FRAS1 ATL3 TMEM170B MTCL1 FKBP14 CA14 CAST FAM114A1 EPDR1 PRUNE2 BDKRB2 MICAL2 TLL1 IGFBP7 MND1 ALDH3B1 ZNF730 GCA PPIC B3GNT9 PLOD2 FAM111A NIPAL3 MAMLD1 REXO2 CDC25A FBXO25 IGSF3 CD44 CTTNBP2 RRBP1 LPL CMTM7 GMNN ARK2C PYCARD MACROH2A2 NDRG1 TNFRSF14 CALML4 NFIX FGF2 PTPRB TAPBPL ZNF749 GPR176 FAM161A LAYN PLA2G3 S100A16 EPAS1 DLL3 PSMB8 EPB41L4A CDKN1A MEGF10 ZNF114 CALHM2 BCL6 CLIP4 CACHD1 TMC6 PPIL1 RNASE4 APOBEC3C CDK15 SH3RF2 FOXD1 NUP205 MAPRE3 CDH13 SLC16A3 HIC1 LRP4 NR2F2 FGF5 LGALS3BP LIG3 ABLIM1 FOXP2 BEND3 FLT3LG BLVRB DRP2 FURIN ALX4 PRKAG2 HMGA2 SLC41A2 S100A6 RAB30 TNC IL10RB AMOTL2 ECM1 SLC27A3 TLR3 CDC7 RFC4 TMEM47 APOL1 CCDC92 ITGB3 TAPBP BICC1 TMSB15A PRDM8 SPSB4 LOXL3 SAAL1 ITGBL1 TNFRSF19 PDE10A ITGA9 ARHGEF26 TRIL PFAS IGFBP4 EEF1A2 NUP210 UGCG PRKCQ NEXN GPM6B WNT2B LRATD2 ST6GALNAC3 FADS3 SYNC ALX3 TCIRG1 DTX3L FLNB EXT1 CAVIN3 COPZ2 PCDH18 TNFRSF12A ZFP3 MYLK ABLIM3 TXNDC16 LRP1 MMP2 ZNF660 KCNIP1 STAC ACBD7 MYO1C DKK3 SLC47A1 SSBP3 PHACTR3 RUNX1 ANXA1 APOBEC3G ZNF732 SMURF2 CCNJ C1QTNF4 CD9 CEMIP ITGA3 TRANK1 LGALSL TCP11L2 C1R SPOCD1 ADM CRABP1 GAS6 CRYAB TMEM263 CD151 THBS2 INAVA NNMT LIF LOXL2 LTBR NTN4 ZNF138 VEGFC PLCXD1 COL8A1 FNDC3B FST LHX8 SC5D MTBP IRF9 HSPB6 TMBIM1 CDCA7 B2M PTPRM TDRD7 CPXM2 CHEK1 TSHZ3 SERPINB8 MAN1A1 CYB561 PLAGL2 CMIP TAF5 FBLN7 NFIC PXDC1 IDI1 BMAL2 CAV2 CPM COL25A1 FREM1 PDE9A CENPV ABCG2 THBS1 ERBB3 INKA1 NKAIN1 TIMP2 DSC3 FOSL2 GREB1 RBM24 CDON MSI1 METRNL LRRK2 SLC26A6 FGFBP3 NETO2 CECR2 IER3 ARHGEF39 SEMA3C MOB3B FOXF2 CYLD CADM4 CCDC190 BMP7 TTC39B CPVL LYAR LIPG DMC1 DTNB SATB2 ACSS2 IL17RD FAM20C MORC4 CASP8 KLF2 ITPRIPL1 CHN1 SAMD5 SDK2 GFRA1 KCNMB4 KRTAP1-5 RNH1 TFAP2B TMEM131L RCN3 CTSZ ELAPOR2 FXYD5 NT5E ZNF462 NRG1 ROR2 CSF1 SLC1A1 EDN3 B3GNT5 RAPGEF4 LAPTM5 NFASC RHOJ SQSTM1 SOSTDC1 ZNF620 LEF1 PARP14 SLC38A5 LIN52 OSMR ZNF714 S100A10 ARHGAP18 PDE3B CD55 NASP MAP3K5 ETV4 SEMA6A SH3BP4 NR2F1 PENK AHNAK PFKP MYO1E TRADD PTBP2 ZNF43 SERPINB6 ZNFX1 GADD45B MSH6 STK17A CMKLR2 MMP19 ADAM9 ST6GAL2 MARS2 WNK4 AHR TPM2 STK38L CBX5 SLC9A7 ZNF253 PCDHGB3 ZFP36 AIFM2 ARID5B SKIDA1 PDE7B LAMA2 MYH9 VGLL3 CCND2 CTBS LRRC8B STK26 MT1M NKAIN3 COL2A1 DSG2 TFAP2A CREB3L1 RPS6KA1 LIN28A RAB3B DCP2 SSH3 NR3C1 XAF1 APCDD1L DSP SLC29A2 TGFB1 PEG10 DIPK1A PLA2G7 LARP6 PIEZO1 C1S PHLDA3 STING1 BDKRB1 SLC5A6 MAP3K20 GBP2 GBP3 PSMB9 TSPAN7 ZNF483 IL6ST NELL2 SLC7A2 MKX WDHD1 ST6GAL1 ANKRD13A SNN ASB13 DPYSL5 HHIPL1 LPCAT2 SLC8A3 NBEAL1 FRMD6 ASXL3 FLVCR1 IFI35 PCDHGA12 MFGE8 HMOX1 SGIP1 TMEM119 GSN IRX3 H2BC3 ZNF124 PRSS23 PGPEP1 SAMD9 EGFR GREM1 LAMA1 HEY2 PARP9 GPC3 FOXL1 MVD TAC1 CTF1 SEPTIN3 RMND5A EDN1 PHF11 STC2 USP51 TMCO4 TCF7 EGFLAM IFI16 SELENOM RNF213 FASN SH3RF1 LBR PLXNA3 AIF1L ANKRD29 APOL6 TICRR IL7R GRM2 PCDHAC1 FAM180A PTER BACH2 RND2 RAB39A ZBTB4 PLPPR2 RNF157 OPTN NIBAN2 CSPG4 MVP FDPS RCOR2 DACT3 ADAM22 LIX1 ACTR3B LOXL1 PCDHGA11 TET1 PDCD1LG2 LAMB2 AUNIP NIBAN1 ARSJ SOX5 FHL2 PARP12 IGF2BP1 PCDHGA9 DCTPP1 ATP8B1 TAOK3 TMEM171 SH2D4A PALMD PTGER2 IGDCC3 B4GALT6 MYOF KBTBD11 GRAMD2B RAVER2 ZNF678 PRICKLE1 TSPO QPRT TRIM24 ZBTB16 COL12A1 UBA7 DST SYNJ2 XYLT1 CRISPLD1 NAV3 STOX2 SNTB1 PKIB MSX1 CYYR1 FOSL1 CSRNP3 ITGAV COL5A1 ARSA STOX1 MT2A CENPH SGMS2 STRBP SLC7A3 PERP ORC6 SDC4 MTF2 RTKN2 LIN28B GRIP1 KCTD11 FAM117B PBX2 IL1R1 TCOF1 VANGL2 PTPN5 ATRNL1 SERPINB1 LACC1 SLC37A4 SUV39H2 PDE8A PCDHGA7 KRT18 CDH3 PAPSS2 MDFI NSMCE4A FBLN5 MAP3K1 PKNOX2 RAB11FIP5 SBK1 ROBO2 GALNT5 CAVIN1 AVPI1 IRS1 JUP UNC93B1 COL1A1 RIPOR2 SKIL ADGRA3 EMB MYEF2 IQGAP2 MBNL2 GRIA3 KIF21B CCDC88C SHC4 EPB41L5 PELI1 SLCO4C1 FDFT1 CDC14A STEAP2 PEAK1 ANXA2 FOXF1 SERPINE1 PDE5A FZD3 ANOS1 ACTA2 SLC8A1 NEK7 SLC25A15 CTNNBIP1 ARHGDIB MGMT BCL2 NUPR1 PLAUR PDE4DIP ACVR2B TMEM40 AHRR TAGLN2 ZBTB38 TBC1D8B POPDC3 ZNF704 PTGER4 AP1S3 PLAU HMGCR SLC25A13 PGAP1 SQLE TGFB1I1 EMP1 DISP1 CDYL2 PREX2 EPB41 DSC2 CERCAM MT1E TCEA3 PCGF5 PINK1 ATP2B4 PARP1 FRMD4B STEAP1 CLEC1A TES IGFBP6 KANK4 DNMT3A UNC5C PAX9 PKP2 VASH2 SNX18 LPAR1 CEBPD FGF7 TMEM35B PLPP1 EXTL1 IFI27L2 WASHC3 XKR5 DOP1B PRSS12 TRIM71 RRP1B PLPP4 JUNB FBXO32 CPXM1 EPHA7 DTL B4GALT1 HLX IGF2BP3 NR6A1 KDELR3 PARD6B ANXA11 CHD7 RPS6KA2 USP54 AXL FBN1 HCFC2 NRIP3 COL6A1 AOX1 ACSS3 NUP107 CYBRD1 MYCN ZBTB39 SLF1 VDR CRACD TACC1 HSPB8 PRTG SPARC NR1D2 TMEM170A SAMD9L FGD4 ALPK1 CSRP1 L1CAM MR1 COL6A3 GAS1 LOXL4 FN1 HFE RTKN MTMR11 MYL9 SGK1 ANGPTL2 RAB3IP SORBS1 TRIM22 SERINC5 FKBP5 P4HA2 STK17B TRAM2 STARD13 ZNF215 RHOU TRAF3IP2 ZBTB46 GNPDA1 CCNE1 ACKR3 ALPK2 XRCC2 PARP3 CCDC80 EPHX2 FREM2 PLP2 SLC14A1 DIPK1B FLNC CCDC138 NIPAL2 PCDHA4 DAB2 VEGFA CCBE1 CBR3 HSBP1L1 FAR2 BHLHE40 MIS18A ADAMTS12 CD59 ORC1 ASPH PRKCA DHRS13 RUNX2 EGR1 CD68 TRIM58 RHBDL2 PDE7A GREM2 P2RY1 HACD4 MRGPRF MAP1A SIAE DUSP10 BCHE HLA-B TK2 GINS3 CASP4 RAB3D ANKRD1 VASN TNIK ADAMTS6 MAP1LC3C L2HGDH SHISA2 PI15 FIGN ZNF286A ZGRF1 TOX3 MXRA8 GLIPR1 EBP HEG1 SLC25A33 RPIA INHBA CDT1 P4HTM ACAT2 PCDHGC3 HIC2 EYA2 MEIS2 KYNU PRICKLE2 ACVR1 DNAJB4 NR1H2 LMO7 HOMER1 SLC66A3 TMEM54 PROM1 HMGCS1 SOX9 TTLL4 EHD2 CDCA7L DEPTOR CD109 QSOX1 MLPH NPR1 IFITM1 REEP1 CEP85 LRRC17 C1QTNF1 SMIM14 TM4SF1 SMPD1 PPP1R9A CATSPERT CALCOCO2 AK5 KIF21A ANGPT1 CDKN2C FOXO1 TRPM4 MGLL COL26A1 KCNMA1 SFXN3 ZNF519 SCML2 NPTN PHF6 PAPPA CXCL12 SLC18B1 PLS1 VASH1 H2AC7 CEP170B ANKRD46 CPA4 PLEC MLLT11 RMI2 RRAS DUSP6 DLX5 C12orf75 ATP8A1 HLA-E NLGN3 RBPMS2 CGAS ATXN1 FYCO1 PHETA2 RCC2 DUSP4 HUNK BCL7A HIVEP2 ADAMTSL1 CEBPB PLEKHH1 SLCO3A1 EMP3 CTSB ARID3B PDLIM2 GGA2 KCNK5 PCDHGC5 DCN ADRA1D ATP10D FRZB SPOCK1 TUBB2B COL1A2 GAS2 SLC67A1 SYT11 EYA1 NGFR DICER1 SALL4 AASS CHAC2 PNPLA2 PRRX2 STARD4 TSPAN6 OSTF1 ANTXR2 ZNF488 BLM LRRTM2 PRR16 POLD4 SPRY4 SRGN LRRC4 KIF15 PDGFRA DPP7 MYO5C

Column: NIHMS997268-supplement-6.docx-0-Marker
Caption: PBS/2% FBS (PBS+ buffer), and stained for 30 min on ice with monoclonal antibodies (**Table S1**)
Genes (6): THY1 PTPRC NT5E MCAM CD14 ANPEP

Column: NIHMS997268-supplement-7.docx-0-Gene
Caption: PCR system (Applied Biosystems) using TaqMan probes (for a complete list of probes see **Table S2**)
Genes (12): PAX6 FOXD3 SNAI2 ACTA2 SOX10 ETS1 VIM PHOX2B SNAI1 SOX9 PAX3 ZIC1
